Paper: PMC12022000
Source: Rummagene, which extracts columns of genes from supplementary tables. Genes are given as human symbols even where the study used another organism, and not in the table's order.

Column: JCMM-29-e70533-s004.pdf-0-NOVA1
Genes (44): ANKRD50, APBB2, AREL1, BMPR2, CAB39, CAND1, CCNI, CLDN12, COPS8, DBN1, DCTN4, DDAH1, DSEL, ENAH, EPHB2, ETV1, G3BP2, GOSR1, JADE1, KIAA1191, KRAS, MBD5, MBNL3, NFIB, PAK2, PDE4B, PDGFRA, PDLIM3, PLEKHA3, PPM1B, PYURF, RALA, SLAIN2, SLC30A1, SNX29, SP3, STAM2, TLE3, TMEM33, UBA6, USP38, WDFY3, ZDHHC14, ZNF568

Column: JCMM-29-e70533-s004.pdf-1-ZNF416
Genes (49): AMOTL1, ARF3, ATN1, CCNYL1, CDC42SE2, CHP1, DENND4C, DNAAF2, ERGIC1, EXOC5, FBXL17, FBXO17, FBXW11, FKBP11, FRYL, GALM, HS6ST1, IDH1, ITFG1, KLF3, NAP1L5, NDST1, NGRN, PBX1, PCDHB9, PCDHGC3, PCNX4, PPP1CB, RCHY1, RFX3, SEMA5A, SH3BP4, SH3PXD2B, SIPA1L3, SNRPN, SNX19, SOBP, TGFB1, TLK1, TMX1, TRIM23, TRIM4, TRPM3, WDR1, ZNF134, ZNF304, ZNF432, ZNF480, ZNF827

Column: JCMM-29-e70533-s004.pdf-2-KALRN
Genes (48): ABHD5, AGFG2, AP5M1, ATP2A2, BTBD7, BZW1, CERKL, CHIC2, CHPF, CORO1C, DLGAP4, FKBP14, FMNL2, GNA12, GSK3B, HERPUD2, HSPA13, KDELR2, KIFAP3, KPNA1, KPNA4, LIMA1, LMO4, MAPK6, MARCKS, MEIS2, MYO1B, PANK1, PIK3CA, PIP4P2, PJA2, POR, PPP2CB, PRRC1, PSEN1, SCAMP1, SCRN1, SEC23A, SHOC2, SOCS4, SUCO, TBL1X, TIPARP, TMEM263, TMEM65, TRAK1, ZNF574, ZNF71

Column: JCMM-29-e70533-s004.pdf-3-TMEM30A
Genes (45): ADCY9, AP1AR, ATP10D, BBX, CAB39L, CASK, CDK14, CEBPG, CLIC2, CSNK1A1, DLG1, DUSP16, FAM3C, FERMT2, FIGN, GAL3ST4, GNB2, GPR161, LDB2, LGR4, MOB1B, NFIX, NUDCD3, NUDT4B, PCDHB10, PCDHGC4, PIAS3, POU6F1, PPP2R2B, PPP3CA, PTPRG, RUNX1, SALL1, SCYL2, SEC61A1, SERINC1, SGCB, SH3RF3, SPRY4, STRN3, TMEM255A, TSC22D2, TTC7B, YKT6, ZNF184

Column: JCMM-29-e70533-s004.pdf-4-UBE4A
Genes (47): ADAM9, ADAMTS3, ANKIB1, ARHGEF2, ARMCX4, BPGM, CDK6, CPEB4, CSNK1G1, DENND5B, FAM174A, FBXL5, FBXO33, FEM1C, FOXN3, GTF2IRD2, H2BC21, IL6ST, IRF2BPL, LIMK1, LNPK, MAP1B, MAP2K1, MGAT2, MTPN, N4BP2, NCOA3, P2RY1, PGRMC2, PPARD, PPP2R3C, PPP2R5E, PTPN21, PURB, RFFL, RGL1, SEL1L, SEMA6A, SLC39A9, SOCS6, SOS2, STAG2, TMED7, TMEM8B, UBE2Q2, ZHX2, ZNF415

Column: JCMM-29-e70533-s004.pdf-5-RAB2B
Genes (48): ADAM12, AFAP1, AFF4, AGPAT4, APOLD1, ATP13A3, AVL9, BACE1, BAG5, BCAR1, CDC42BPA, CDR2, CDV3, CORO2B, CSRNP2, DIPK1A, DIPK2A, DNMBP, FADS2, GSKIP, HERC4, ITM2B, KANK2, KLF6, MBOAT7, MCL1, MCUB, NHSL1, PDGFC, PHF1, PHF12, PPP1R3F, PRKACB, PTP4A2, PTPRN2, RAB21, RAB31, RAB33A, RGS17, SPATA7, TEAD2, TNFRSF21, TSPAN11, VOPP1, ZBTB4, ZBTB44, ZFAND3, ZNF816

Column: JCMM-29-e70533-s004.pdf-6-PDP1
Genes (49): CAMK2D, CC2D2A, CCM2, CD276, CPD, DENND2A, DNAL1, DYRK3, EDEM3, F2R, HEG1, IGF2BP3, KLHL5, KPNA5, LRIF1, LRRFIP2, MAGI2, MEF2C, MGAT1, MSMO1, MTF1, NDFIP1, NR3C1, PANK3, PARP9, PCDHB8, POSTN, RRAGA, SCD5, SHC3, SLC12A6, SLC16A2, SLC36A4, SNAPC3, SOAT1, SPRED1, STYX, TAOK1, TAP1, TCF4, TINF2, TM9SF1, TMEM185B, TMT1A, TPST1, UBE2J1, XYLT1, ZEB1, ZNF615

Column: JCMM-29-e70533-s004.pdf-7-STAMBPL1
Genes (49): ADGRA3, APH1B, ARMH4, BCAS4, CCDC91, CD164, CHST14, CMTM6, CYP2U1, CYP51A1, DAAM1, DHRS7, FCHSD2, GADD45B, GALNT4, GLRX, GNS, GSDME, HBEGF, HOXA3, ITGA4, JUN, KLHDC2, MYL6, NOTCH2, OSBPL6, PAPOLA, PDGFRB, PFN2, PNMA1, PPP1R2, PRR4, RAB43, RTL5, SATB2, SIPA1L1, SIRT1, SLC2A10, SLC4A7, SMIM14, SOS1, SPOCK1, TSC22D1, TULP4, UBE2H, VPS37D, ZNF175, ZNF239, ZNF835

Column: JCMM-29-e70533-s004.pdf-8-DLG5
Genes (48): ACBD7, ADGRL3, AFAP1L1, ANGPTL2, ANK2, ANXA5, ATP2B4, ATP6V1D, BACH1, C6orf120, CGRRF1, CTSB, DOCK4, DTX3L, EMILIN1, EMP3, EPHA2, EPS8, FAM20C, GNAI1, GRAMD1B, HTRA1, KIF5C, LIMCH1, LRP10, NFATC4, NLGN2, NPAS2, PEA15, PGAP1, PHKB, PKNOX2, PLIN2, PLIN3, RAP2C, RFX2, SEC24D, SGMS1, SGPP1, SPTSSA, TGFB1I1, TRAPPC6B, TRPM4, UBE2E3, VAMP4, WFS1, ZNF177, ZNF503

Column: JCMM-29-e70533-s004.pdf-9-DDAH2
Genes (47): AIG1, ARHGEF3, AZIN2, B2M, B3GNT5, BCAP29, BOC, BTN2A1, CACNA2D1, COG5, CSF1, CSGALNACT1, DCAF5, DEPP1, DHRS4, EHD2, GFPT1, GPM6A, HAPSTR1, IDS, IL17RD, JADE2, KCTD12, KMT2E, PCDHGA2, PI4K2B, PLOD2, PSMB9, RAB23, RCOR1, RNASE4, RND2, RTN4, SALL2, SLC1A3, SMAD1, SMAGP, TACC2, TENM4, TIMP4, TMBIM6, TMOD3, TSPYL1, UBASH3B, USP13, ZFAND2A, ZFP1

Column: JCMM-29-e70533-s004.pdf-10-ZBTB38
Genes (48): ABL1, ANO6, APLP1, APP, C1orf54, CCDC80, CD302, CLIC4, COLGALT2, CPSF2, DPYSL3, EPHA4, ERAP1, FCGR2A, FLT3LG, GLI3, H2BC5, HDAC7, HECA, HLA-C, KIAA1671, LIN54, LNPEP, MAP4K3, MCC, NADK2, NECTIN2, NR1D2, NUDT4, PLCD3, PRR5L, PSD3, RAB30, RASD1, RDH11, SCG2, SLC41A2, SPIN1, SPOCD1, SSBP2, TFPI, TMEM43, TSHZ2, TSPAN5, TSPAN7, ZBTB20, ZBTB47, ZNF703

Column: JCMM-29-e70533-s004.pdf-11-MTCH1
Genes (48): ABI2, ADAM22, ANAPC13, ARSJ, CALU, CDH2, CHST2, COQ10B, CPVL, CREB3L1, EFEMP2, EPAS1, ERFE, FICD, HIVEP3, HLA-A, LDLR, MAP4K5, MYD88, NREP, NRG2, PALLD, PCDHB7, PKIB, PLPPR2, PPP1R3B, PRUNE2, PTPN14, RALGAPA1, RAP1B, SDC2, SKIL, SLC38A2, SMIM29, SNX18, SOX15, SPP1, STK40, TIMP2, TMED7-TICAM2, TMEM158, TMTC2, TUBA1C, UBE2L6, WLS, ZHX1, ZMAT3, ZNF530

Column: JCMM-29-e70533-s004.pdf-12-TOX4
Genes (48): ANKRD6, ARHGAP24, CAMK2N1, CAP2, CCSER2, CHRD, CPT1C, CRIM1, CSGALNACT2, CTSO, E2F7, ENG, EPB41L1, FBLIM1, FCGR2C, FNBP1, FNDC4, HOXD10, IFRD1, IRS1, JAK2, JDP2, LRMDA, MEST, NEK11, NGEF, PCDHB5, PCDHGB6, PTK7, PTPRF, RAB3IP, RHOBTB3, RRM2B, S1PR3, SAMTOR, SHROOM3, SIK2, SMPD1, STARD3NL, STBD1, SYBU, TMSB4X, TRAM2, VCAN, WNK1, XXYLT1, ZNF461, ZNRF1

Column: JCMM-29-e70533-s004.pdf-13-CALD1
Genes (48): ABHD2, ABL2, ARF6, ARHGEF12, ATL1, BCAT1, BMP2, DDR2, DSE, EEPD1, EFR3A, FLOT1, FZD2, GAS6, GLB1, HOPX, HRH1, LETMD1, LHFPL2, MAN2B2, NCS1, NOTCH3, NPNT, NRP1, OSMR, PBX3, PPTC7, PRNP, PUS7L, RHBDD2, S100A16, SAMD8, SIK3, SIRPA, SLC11A2, SMAD9, SNAP25, SPEG, SPRY2, SYT1, SYT17, TAP2, THSD7A, TMEFF2, TRIB3, WNT5A, ZNF300, ZNF880

Column: JCMM-29-e70533-s004.pdf-14-ZNF22
Genes (48): ACVR1, ANG, ARL6IP5, B4GALT7, BLTP3B, CA12, CRISPLD2, CYTL1, DCPH1, DHRS2, FGF12, FHL1, FOXD1, GPC6, HELZ2, HERC6, HLA-B, HOXA7, IFT46, IGDCC4, KCTD10, KLC1, LAMB3, LRATD2, MAN2A1, MAP1A, ME3, NMB, OAS3, PACRGL, PDE4DIP, PEAK1, PHLDB2, POU3F3, RAPH1, SHC2, SMIM3, SMURF2, SRGAP1, STARD4, STK17A, STT3B, TJP2, TMTC3, TRERF1, TWF1, VIM, ZNF607

Column: JCMM-29-e70533-s004.pdf-15-HAUS6
Genes (44): AAK1, ABCA3, ACOX2, ATF3, BCL2L1, CHPF2, CLU, CST3, DHRS4L2, DPF3, FJX1, FRMD4A, FZD1, GLIS3, HIF1A, HOXD11, IQGAP1, ITGA5, ITGAV, KCNJ10, KIF7, LOXL2, LTBP3, MEIS1, NPR2, PML, POU3F2, RDH10, RGMB, RTN1, SAMD9, SEMA3A, SEMA6D, SLC2A3, SLC35G2, SLC38A1, SMOX, SNX6, SSBP3, TENM3, THBS3, ZNF226, ZNF569, ZNF821

Column: JCMM-29-e70533-s004.pdf-16-NPTX1
Genes (49): ADAM19, AFF1, APLP2, ARHGAP11A, ARMCX2, ASPH, C3orf80, CDH24, CDO1, CNN3, CPQ, CSRNP1, EMP1, EPB41L5, FAM89A, FAT1, HDAC9, HIPK3, HOXA6, HYCC1, IDUA, LPP, MLLT3, NACAD, NDP, NLGN1, NMI, NRP2, PCDH1, POPDC1, PPP2R5B, PSME2, PTPRZ1, RBPMS, RTN3, SERPINH1, SLC9A1, SNTA1, SNX9, SOX4, SPRY1, ST3GAL1, SULF2, SYT11, TCN2, TGFB3, VASN, ZNF677, ZNF853

Column: JCMM-29-e70533-s003.pdf-0-SOX11
Genes (42): ADGRL3, ASCL1, ASTN1, BAALC, BCAN, BCHE, CCND2, CSPG5, DLL3, EDNRB, FABP7, FHL1, FYN, GAP43, GPM6A, GPM6B, GRIA2, IGFBP2, INSM1, KCNIP1, LRRTM2, MAP2, NCAN, NDRG2, NES, NKX2-2, OLIG2, PDE4B, PHLDA1, PMP2, PTN, PTPRZ1, SCRG1, SEMA5A, SOX2, TIMP4, TMSB15A, TRIB2, TRIM9, TTYH1, TUBB2B, ZEB1

Column: JCMM-29-e70533-s003.pdf-1-NOVA1
Genes (49): ADGRG1, AQP4, ARC, BRINP3, CLIC4, CLIP2, COL9A3, CORO2B, CRB1, CREB5, CRMP1, CRYAB, DCX, DPP6, EGFR, ELOVL2, EXOC5, FXYD6, GATM, GLDC, GRIA3, HIP1, KCND2, KCNJ16, KIF15, KLHDC8A, LPL, LRRN3, NLGN1, NLGN4X, PBK, RASSF2, RCAN1, RHOBTB3, S100B, SALL1, SMARCA4, SNTG1, SOX9, TMED2, TMEM100, TMEM255A, TOP2A, TPX2, TRIO, TSPAN7, WSCD1, ZIC1, ZNF227

Column: JCMM-29-e70533-s002.pdf-0-SOX11
Genes (41): ASCL1, BCHE, BEST3, BMP2, BRINP3, CALCRL, CASK, CCND2, CRISPLD1, DCX, EDNRB, ETV1, GLCCI1, GPR17, ID4, KCND2, KLRC3, LHFPL3, LIMA1, LMNB1, LPL, LRRN1, MAML2, MTHFD2, NKAIN4, NXPH1, OLIG1, OLIG2, PBK, PCDHGC3, PHLDA1, SHD, SOX4, SOX8, TIMP4, TMEM100, TMSB15A, TRIB2, UHRF1, VCAN, ZEB1

Column: JCMM-29-e70533-s002.pdf-1-SETD5
Genes (46): ANGPTL2, C3orf70, CACNG4, CHST9, CPXM1, CSPG5, DDX42, DHX9, DLL3, DSCAM, EZH2, FAM110B, FERMT1, FREM2, GLDC, GRIA4, HEY1, HIP1, INAVA, KCNIP1, MARCKS, MMP16, NCAN, NFIB, NKX2-2, NLGN1, NMB, NOVA1, NUF2, NUSAP1, PCDHB10, PDE4B, PTPRZ1, RNF180, RRM2, SALL3, SMOC1, SOX2, SOX6, SULF2, TOP2A, TOX3, VANGL2, ZNF22, ZNF300, ZNF711

Column: JCMM-29-e70533-s002.pdf-2-TP53
Genes (48): ACLY, ADAM9, ADGRG1, ARHGAP42, BTBD17, CDK1, CHST11, CKS2, CRACD, CRB1, DBF4, DPYSL3, DTL, EIF4A2, FAM181B, FBXO5, FGFBP3, FJX1, FYN, GALNT13, HAPLN1, ID3, KIF11, KIF15, LAPTM4B, LDLRAD3, LYPD1, MAD2L1, MAP2, MBTD1, MYT1, NONO, ODC1, PRRX1, REPIN1, RFTN2, SCD5, SCG3, SEMA5A, SLC39A6, STK17A, TMEM255A, TMEM97, TNFRSF21, TSPAN11, WSCD1, ZBTB20, ZNF462
